Paper: PMC10869465
Source: Rummagene, which extracts columns of genes from supplementary tables. Genes are given as human symbols even where the study used another organism, and not in the table's order.

Column: fpls-15-1344826.nxml-Table_1-Cultivar; fpls-15-1344826.nxml-Table_2-Cultivar; fpls-15-1344826.nxml-Table_4-Cultivar; DataSheet_1.docx-0-Unnamed_0; DataSheet_1.docx-1-Unnamed_0
Genes (8): C12orf57, C2, C3, C4A, C5, C6, C7, C9
